Gene lists read by software from the paper's tables and supplementary files (Rummagene). Names were converted to human gene symbols, whatever the organism studied; row order is not kept.

Genes (10): TLR1, TLR10, TLR2, TLR3, TLR4, TLR5, TLR6, TLR7, TLR8, TLR9
Column: fimmu-16-1579113.nxml-Table_1-TLR

Paper: PMC12158678
